Source: Rummagene, which extracts columns of genes from supplementary tables. Genes are given as human symbols even where the study used another organism, and not in the table's order.

Genes (6): ALDH1A1 CD24 CD44 ITGA6 PROM1 THY1
Column: WJSC-11-594.nxml--Biomarkers
Caption: These findings, summarized in Table **1**  Breast cancer stem cell biomarkersCD44CD24ALDH1CD133CD49fCD90

Paper: PMC6789191
